Paper: PMC9287162 (part 2 of 3)
Gene lists read by software from the paper's tables and supplementary files (Rummagene). Names were converted to human gene symbols, whatever the organism studied; row order is not kept.

Column: 41587_2022_1219_MOESM7_ESM.xlsx-DEG_invitroVSinvivo_SC-beta-Differentially_expressed_genes_between_in_vitro_and_in_vivo_in_SC-islet_beta_cells
Caption: beta cell developmental transcription factors (FEV, ISL1) were downregulated (Fig. 6b–d and Supplementary Table **5**)  Differentially expressed genes between in vitro and in vivo SC-islet beta cells
Genes (1855): A1BG, A1CF, AACS, AARS1, AASDHPPT, ABCA3, ABHD14A, ABHD17A, ABL2, ABLIM1, ACACA, ACAP3, ACAT1, ACAT2, ACLY, ACO2, ACP2, ACSM3, ACTB, ACTG1, ACTR1A, ACTR1B, ACVR1C, ADAM10, ADAMTS5, ADAR, ADCY1, ADGRG1, ADGRL1, ADISSP, ADNP, ADRA2A, ADRM1, AGFG1, AGO1, AGO3, AGPAT1, AGPAT2, AGPAT4, AGPAT5, AHCY, AHI1, AKAP12, AKAP8L, AKIRIN1, AKT1, AKT1S1, ALDH1A1, ALDH2, ALDH7A1, ALG3, ALKBH5, AMBP, AMPD2, ANAPC11, ANGPT2, ANK2, ANKH, ANKRD11, ANKRD17, ANKRD50, ANKS1B, ANXA2, ANXA6, AP2A2, AP2M1, AP2S1, AP3B1, AP3D1, AP3S1, APEH, APEX1, APLP1, APLP2, APOA1, APOA2, APOB, APOC1, APOC3, APOE, ARF1, ARF4, ARF5, ARFGEF3, ARFIP2, ARG2, ARHGAP35, ARHGAP5, ARHGAP6, ARHGDIA, ARHGEF7, ARID1A, ARID1B, ARID3A, ARID5B, ARIH1, ARL10, ARL2BP, ARL4C, ARL5B, ARMCX3, ARPC1A, ARPC3, ARPC4, ARPC5, ASAP1, ASB9, ASCL1, ASIC1, ASNS, ASPH, ASPNAT, ASS1, ATF4, ATOX1, ATP13A1, ATP1B1, ATP1B3, ATP2A2, ATP2A3, ATP2B4, ATP5F1A, ATP5F1B, ATP5F1D, ATP5F1E, ATP5PB, ATP5PO, ATP6AP1, ATP6AP2, ATP6V0A1, ATP6V0B, ATP6V0D1, ATP6V0E1, ATP6V0E2, ATP6V1A, ATP6V1B2, ATP6V1F, ATP6V1G1, ATP9A, ATRX, ATXN2L, AUP1, AURKAIP1, AUTS2, B3GALT1, B3GAT3, B4GALT5, BAALC, BACE2, BAD, BAG6, BANF1, BASP1, BAX, BAZ2A, BAZ2B, BBLN, BBX, BCAP31, BCAT2, BCLAF1, BEX2, BEX4, BHLHE41, BIRC6, BLVRA, BNIP3, BOD1, BPHL, BPNT2, BPTF, BRD2, BRD3, BRD4, BRI3, BRI3BP, BRK1, BSDC1, BSG, BTBD17, BTBD3, BTG1, BTG3, BUD31, BZW2, C14orf132, C18orf32, C19orf53, C1D, C1QL1, C1orf122, C1orf210, C21orf58, C5orf24, C6orf62, CACFD1, CACNA1A, CACNA2D1, CACUL1, CADM4, CADPS, CALB2, CALD1, CALM2, CALM3, CALR, CALU, CALY, CAMSAP3, CAND1, CANX, CAP1, CAPN1, CAPNS1, CAPRIN1, CAPZA1, CARS1, CASK, CASR, CAST, CASTOR2, CAT, CBFA2T2, CC2D1A, CCAR1, CCDC198, CCDC28B, CCDC50, CCM2, CCND1, CCNI, CCNY, CCT2, CCT5, CCT6A, CCT7, CD151, CD24, CD276, CD46, CD74, CD81, CD9, CD99, CDC34, CDC42EP3, CDH1, CDH8, CDK16, CDK4, CDK5, CDK5R2, CDK6, CDKAL1, CDV3, CEBPB, CEBPG, CELF1, CELF2, CELF3, CELF4, CELSR3, CENPV, CEP170, CERS2, CERS4, CERS6, CFL1, CHAC1, CHCHD1, CHCHD10, CHCHD2, CHD3, CHD4, CHD7, CHD8, CHGA, CHGB, CHL1, CHODL, CHPF, CHRNA3, CIAO2B, CIDEB, CIRBP, CIROZ, CISD3, CIZ1, CLCN5, CLDN3, CLDN4, CLIC1, CLIP3, CLPP, CLPTM1, CLPTM1L, CLSTN2, CLSTN3, CLTC, CLU, CMBL, CMIP, CMTM8, CNDP2, CNIH2, CNPY2, CNPY3, COA1, COA8, COASY, COL6A1, COMMD6, COMMD7, COMT, COMTD1, COPA, COPB1, COPB2, COPE, COPG1, COPZ1, COQ9, CORO1B, COTL1, COX17, COX5A, COX6B1, COXFA4, CPE, CPNE1, CPT1C, CRELD1, CRMP1, CRYBA2, CS, CSDE1, CSGALNACT1, CSNK1A1, CSNK1E, CSNK2A1, CSNK2B, CST3, CSTPP1, CTBP1, CTBP2, CTBS, CTDNEP1, CTNNBIP1, CTNND2, CTRB1, CTRB2, CTRC, CTSA, CTSD, CTSZ, CTXN1, CUEDC2, CUL7, CUTA, CXCL12, CXCR4, CYB5B, CYB5R3, CYC1, CYCS, CYFIP2, CYSTM1, DAAM1, DAPL1, DAZAP2, DBI, DBN1, DBNDD1, DCAF7, DCC, DCDC1, DCTN1, DCTN2, DCTN5, DCUN1D5, DCX, DCXR, DDAH2, DDB1, DDIT3, DDX17, DDX49, DDX6, DEF8, DGCR2, DGUOK, DHCR24, DHCR7, DHRS2, DICER1, DKK3, DLG5, DLGAP4, DLK1, DLL3, DMKN, DMTN, DMWD, DMXL2, DNAJB11, DNAJC10, DPEP1, DPH3, DPM3, DPP4, DPP6, DPYSL2, DPYSL5, DSTN, DTD1, DTNA, DUSP16, DUSP23, DUSP3, DUSP4, DUSP8, DYNC1H1, DYNLL1, DYNLRB1, DYNLT1, DYRK1B, EBF1, EBP, EDARADD, EDEM3, EDIL3, EDN3, EEF1B2, EEF2, EFNA3, EFNB3, EGFL7, EHMT2, EI24, EIF1, EIF1B, EIF3A, EIF3B, EIF3F, EIF3I, EIF3L, EIF4A1, EIF4A2, EIF4EBP1, EIF4EBP2, EIF4G1, EIF4G2, EIF5, EIF5A, EIF6, ELAPOR1, ELAVL1, ELAVL2, ELAVL3, ELL2, ELMO1, ELOB, ELOF1, ELOVL4, ELOVL5, EMB, EMC10, EMC4, EMC8, ENAH, ENC1, ENHO, ENO2, ENPP2, ENSA, ENTPD3, ENTPD4, ENTREP3, ENY2, EPHX1, EPM2AIP1, EPN1, EPRS1, EPS15, ERG28, ERGIC3, ERI3, ERICH5, ERLEC1, ERMN, ERO1A, ERP29, ESYT1, ETNK1, ETV1, EVA1B, EVL, F10, FAAP20, FABP3, FADS1, FADS2, FAHD1, FAM131B, FAM131C, FAM13C, FAM174B, FAM174C, FAM219B, FAM222B, FAM227A, FAM241B, FAM32A, FAM50A, FAM53C, FAM89B, FARP1, FARSA, FASN, FASTK, FAT3, FBRSL1, FBXL15, FBXW5, FCGRT, FDFT1, FDPS, FEM1B, FEV, FFAR1, FGD4, FGFR4, FHIT, FIBP, FKBP10, FKBP1A, FKBP1B, FKBP2, FKBP8, FLII, FLNA, FLOT2, FLVCR1, FLYWCH2, FMNL2, FNBP1L, FNIP2, FOS, FOXA2, FOXO1, FOXP1, FOXP4, FSD1, FSTL5, FTCD, FTH1, FTL, FUS, FXYD2, FXYD6, FYN, FZD1, FZD3, G6PC2, G6PC3, GAA, GABRB3, GADD45G, GADD45GIP1, GALNT14, GANAB, GAP43, GAPDH, GAS2, GAS2L3, GBA2, GCA, GCC2, GCH1, GCK, GCN1, GCNT1, GDAP1L1, GDE1, GDF11, GDI1, GDI2, GEMIN7, GET3, GFPT1, GGH, GHRH, GIT1, GLB1, GLCCI1, GLP1R, GLRX3, GLS, GLT8D2, GLTPD2, GLUL, GMPPA, GNA11, GNAI2, GNAO1, GNAQ, GNAS, GNAZ, GNB1, GNB2, GNG3, GNS, GOLGA3, GOLM1, GOPC, GPAA1, GPAT4, GPBAR1, GPC2, GPI, GPM6B, GPRC5C, GPRIN3, GPS1, GPX2, GPX3, GPX4, GPX7, GRB10, GREM1, GREM2, GRIA4, GRINA, GRN, GSE1, GSK3A, GSK3B, GSN, GSTA4, GSTP1, GTF2I, H1-0, H1-10, H2AC25, H2AJ, H2AZ1, H2BC5, H3-3B, H4C3, HACD3, HADH, HAPSTR1, HARS1, HCN1, HDAC2, HDGF, HDLBP, HECTD4, HEPACAM2, HERC1, HERPUD1, HID1, HINT1, HIPK2, HLA-A, HM13, HMGA1, HMGCR, HMGCS1, HMGN1, HMGN2, HMGN5, HNRNPA0, HNRNPC, HNRNPH1, HNRNPU, HNRNPUL1, HNRNPUL2, HOPX, HPCA, HPN, HPS1, HRAS, HRK, HS3ST5, HS6ST1, HS6ST3, HSBP1, HSD11B1L, HSD17B14, HSD17B7, HSF1, HSP90AB1, HSP90B1, HSPA5, HSPA8, HSPB1, HSPBP1, HSPE1, HSPH1, HTATIP2, HTATSF1, HUWE1, HYAL2, HYOU1, IAPP, IARS1, IBTK, ID1, ID2, IDH1, IDH2, IDI1, IER3, IFI6, IGDCC3, IGF1R, IGF2, IGF2BP1, IGF2BP2, IGF2BP3, IGF2R, IGFBP5, IGFBP7, IGFBPL1, IGSF1, IGSF9, ILF2, ILK, IMPDH1, INA, ING2, INS, INSIG1, INSM1, IPO9, IQSEC1, IRAK1, IREB2, IRF2BP2, IRF2BPL, IRGQ, ISG15, ISL1, ISOC2, ISX, ITGAE, ITGB8, ITM2A, ITM2B, ITM2C, JAGN1, JARID2, JPT1, JTB, JUN, JUNB, JUND, JUP, KALRN, KARS1, KCNB2, KCNH6, KCNJ6, KCNK17, KCNMA1, KCTD16, KDELR2, KDM1A, KDM5A, KDM5B, KDM6B, KHDRBS1, KHK, KHSRP, KIAA0930, KIAA1549, KIDINS220, KIF19, KIF1A, KIF1B, KIF3C, KIF5C, KLC1, KLF6, KLHDC3, KLHDC8B, KLHL41, KLHL42, KLHL9, KMT2A, KMT2C, KPNA2, KPNA3, KPNA6, KPNB1, KRT19, KRT7, KRT8, KTN1, LAMP1, LAMTOR1, LAMTOR2, LARP1, LASP1, LBH, LCOR, LDB2, LDHB, LDLR, LDOC1, LENG8, LGALS3BP, LHFPL6, LIMCH1, LIMD2, LINGO1, LIPA, LIPC, LMAN2, LMO2, LMO7, LMX1B, LONP1, LOXL2, LOXL4, LPCAT1, LPIN1, LPP, LRP3, LRRC41, LRRC59, LRRFIP1, LRRN3, LSAMP, LSM1, LSM10, LSM4, LSM7, LSR, LSS, LTAP1, LY6E, LY6H, LYPLA1, LYPLA2, LYRM1, LYRM4, LYSMD2, LZTS1, LZTS3, MAB21L4, MACROH2A1, MACROH2A2, MAD2L2, MAF, MAF1, MAFA, MAFB, MAFG, MAGED1, MAGED2, MAGEH1, MAGEL2, MAL2, MAN1A1, MAN1A2, MAN2A1, MANBA, MANEAL, MANF, MAP1A, MAP1B, MAP1LC3A, MAP1LC3B, MAP2K2, MAP4K4, MAP6, MAPK1, MAPK12, MAPK1IP1L, MAPK3, MAPK6, MAPK8IP1, MAPK8IP2, MAPRE1, MAPRE2, MARCHF9, MARCKS, MARCKSL1, MAT2A, MAZ, MBD3, MBOAT7, MCF2L, MCL1, MCRIP2, MCTS1, MDK, MDM4, MED13, MED25, MED28, MEGF8, MESP1, MEST, MET, METRN, METTL26, MEX3A, MFF, MGAT4B, MGST1, MIA2, MIB1, MIDN, MIEN1, MIF, MIMS2, MIS18BP1, MKLN1, MKNK2, MLF2, MLLT11, MLST8, MLXIPL, MMAB, MMP15, MNX1, MOB1B, MOCS2, MPC2, MPDU1, MPP1, MPST, MPZL1, MRFAP1, MRLN, MROH1, MRPL12, MRPL14, MRPL22, MRPL28, MRPL37, MRPL41, MRPS11, MRPS18B, MRPS21, MRPS26, MRPS34, MSL1, MSMO1, MSN, MSRB1, MSRB2, MT-ATP6, MT-ATP8, MT-CO2, MT-CYB, MT-ND1, MT-ND2, MT-ND3, MT-ND4L, MT-ND5, MT1E, MT1X, MT2A, MTCH1, MTCH2, MTDH, MTHFD2, MTMR4, MTMR9, MTUS1, MVD, MVK, MXD4, MYDGF, MYEF2, MYG1, MYH10, MYL6B, MYO1C, MYO3A, MYT1, MYT1L, MZT2B, N4BP2, NAA10, NAA20, NAA38, NABP2, NAGK, NAP1L1, NAPA, NAPB, NARF, NAV1, NAXE, NBEA, NBL1, NDN, NDRG1, NDRG4, NDUFA1, NDUFA5, NDUFA6, NDUFB10, NDUFB11, NDUFB4, NDUFS3, NDUFS6, NDUFS7, NDUFS8, NDUFV3, NEDD4L, NEFL, NEFM, NEK1, NENF, NETO1, NEU1, NEURL1, NF1, NFIC, NHERF1, NICOL1, NIPSNAP1, NISCH, NKAIN3, NKTR, NKX2-2, NKX6-1, NME1, NME4, NMRK1, NONO, NOP10, NOSIP, NPC1L1, NPC2, NPEPPS, NPLOC4, NPTN, NPW, NR3C1, NRAS, NREP, NRIP1, NSD2, NSDHL, NSG1, NT5C3A, NT5C3B, NT5DC2, NTM, NTNG2, NUCB1, NUCB2, NUCLEOLIN, NUDC, NUDT14, NUDT4, NUTF2, OBSL1, OCIAD2, ONECUT2, OPCML, OPRD1, ORAI2, ORAI3, OS9, OSBP2, OST4, OTUB1, OTULINL, OXA1L, P3H1, P3H3, P3H4, P4HB, P4HTM, PABPC1, PABPN1, PACSIN3, PAFAH1B3, PAM, PANK3, PAPSS1, PAPSS2, PARP6, PARVB, PAX4, PAX6, PBRM1, PBX1, PBX2, PCBD1, PCBP1, PCBP2, PCBP4, PCDH7, PCGF2, PCP4, PCSK1, PCSK1N, PCSK2, PCSK7, PCYOX1, PCYT2, PDCD10, PDCD4, PDCD5, PDE10A, PDE3B, PDIA4, PDK4, PDLIM1, PDLIM2, PDX1, PEBP1, PEG10, PFDN2, PFDN4, PFKL, PFN1, PGAM1, PGAP6, PGD, PGLS, PGP, PGPEP1, PGRMC1, PHB2, PHC2, PHF14, PHGDH, PHIP, PHLDA2, PHLDB2, PHPT1, PHTF2, PIGM, PIGP, PIN1, PKD2, PKIB, PKM, PKN1, PLAGL1, PLCB4, PLCE1, PLCL1, PLCXD1, PLD3, PLEKHA1, PLEKHJ1, PLEKHO1, PLK2, PLPPR2, PLPPR5, PLS3, PLXNA2, PLXNA3, PLXNB2, PLXNC1, PMAIP1, PNMA3, PNMT, PNRC1, PNRC2, PODXL2, POGZ, POLD2, POLDIP2, POLR1D, POLR2E, POLR2H, POR, PPDPF, PPIA, PPIB, PPL, PPM1G, PPP1CA, PPP1CB, PPP1CC, PPP1R14B, PPP1R1A, PPP2R1A, PPP2R5B, PPP4C, PPP6R1, PPY, PRAF2, PRDX2, PRDX3, PRDX5, PREB, PRELID1, PRG4, PRKAR2A, PRKAR2B, PRKCSH, PRNP, PROC, PROX1, PRPF40A, PRRC1, PRRC2A, PRRC2B, PRRC2C, PRSS1, PRSS2, PRSS23, PRXL2A, PSAP, PSAT1, PSD, PSD3, PSMA5, PSMA7, PSMB2, PSMB3, PSMB4, PSMB5, PSMB7, PSMC4, PSMD11, PSMD3, PSMD4, PSMD7, PSMD8, PSME1, PSME4, PSMF1, PSPC1, PTBP1, PTGES2, PTGR3, PTOV1, PTP4A2, PTPA, PTPRN, PTPRN2, PTPRU, PTTG1IP, PUM1, PYCR1, PYY, QDPR, QPCT, QPRT, R3HDM2, RAB11A, RAB11B, RAB11FIP4, RAB15, RAB17, RAB1A, RAB27B, RAB29, RAB2A, RAB32, RAB3B, RAB3D, RAB3GAP2, RAB5B, RAB5IF, RAB6B, RABAC1, RABL6, RAC3, RACK1, RAD21, RAD23A, RALA, RALY, RAN, RANBP1, RANBP2, RAP1B, RAP2A, RARS1, RASA4, RASD1, RB1CC1, RBBP4, RBFOX1, RBM15B, RBM26, RBM42, RBM5, RBM7, RBMX2, RBP1, RBP4, RBX1, RCN1, RDH11, REC8, REEP1, REEP2, REEP3, REPIN1, RET, RETREG2, REXO2, RGS12, RGS16, RGS2, RGS4, RGS9, RHBDD2, RHOB, RHOBTB3, RHOC, RHOD, RHOQ, RIMBP2, RIMS2, RNF128, RNF152, RNF157, RNF167, RNF187, RNF208, RNF213, RNF5, RNF7, RNF8, RNH1, RNPEP, RNPS1, ROBO1, ROBO2, ROCK2, RPAIN, RPIA, RPL10, RPL13A, RPL17, RPL18, RPL18A, RPL21, RPL22L1, RPL27, RPL28, RPL29, RPL34, RPL36AL, RPL39, RPL4, RPL5, RPL9, RPLP0, RPLP2, RPN1, RPP25, RPS11, RPS13, RPS15A, RPS16, RPS18, RPS19, RPS19BP1, RPS2, RPS24, RPS27L, RPS4Y1, RPS5, RPS6KA2, RPS6KA3, RPS6KA6, RPS6KB2, RPS6KL1, RPS9, RPSA, RRAGD, RRBP1, RRP36, RSRC2, RTL8A, RTL8B, RTL8C, RTN1, RTN2, RTN4RL2, RTRAF, RUFY3, RUNDC3A, RUNX1T1, RYBP, S100A10, S100A11, S100A13, S100A6, SALL1, SAMD11, SAMD5, SARM1, SAT2, SBDS, SBK1, SBNO1, SC5D, SCAMP3, SCAMP4, SCAMP5, SCAND1, SCARB2, SCD, SCD5, SCG2, SCG5, SCGB2A1, SCN3B, SCP2, SCRN1, SDF2L1, SDK1, SDR39U1, SEC11A, SEC11C, SEC13, SEC16A, SEC24C, SEC24D, SEC31A, SEC61A1, SEC61B, SEC61G, SEC62, SEL1L, SELENOI, SELENOM, SELENON, SELENOP, SEM1, SEMA3A, SEPTIN11, SEPTIN3, SEPTIN6, SEPTIN9, SERF2, SERINC1, SERINC2, SERP1, SERPINA1, SERPINE2, SERPINI1, SESTD1, SF1, SF3B2, SF3B5, SFPQ, SFSWAP, SFXN1, SGCD, SH3BGRL, SH3BGRL3, SH3GL2, SH3KBP1, SH3YL1, SHC1, SHC2, SHISA5, SHISAL2B, SHMT2, SIDT2, SIGMAR1, SIM1, SIPA1L3, SIRT2, SLC16A12, SLC17A5, SLC1A4, SLC25A1, SLC25A3, SLC25A34, SLC25A37, SLC25A39, SLC25A46, SLC25A5, SLC25A6, SLC29A1, SLC29A4, SLC2A6, SLC30A7, SLC33A1, SLC35A4, SLC35B1, SLC35H1, SLC36A4, SLC38A1, SLC38A2, SLC39A5, SLC39A6, SLC39A7, SLC39A9, SLC3A2, SLC46A1, SLC4A8, SLC50A1, SLC52A2, SLC7A1, SLC7A11, SLC7A2, SLC7A5, SLC7A8, SLC8A1, SMAD1, SMAD2, SMAD9, SMARCA2, SMARCA4, SMARCB1, SMARCC1, SMC2, SMIM24, SMPD1, SNAP25, SNAPC3, SND1, SNF8, SNRPB, SNU13, SNX17, SNX18, SOD3, SORD, SORL1, SOX11, SOX4, SPATC1L, SPATS2L, SPCS2, SPG21, SPG7, SPHK2, SPINT1, SPINT2, SPNS1, SPOCK2, SPOCK3, SPON1, SPOPL, SPPL3, SPTBN2, SQLE, SQSTM1, SRA1, SRD5A1, SREBF2, SREK1, SRGAP3, SRM, SRP19, SRPRB, SRRM2, SRRM4, SRSF11, SRSF8, SRSF9, SSBP3, SSNA1, SSR1, SSR2, SSR4, SSRP1, SST, SSTR1, SSU72, ST13, ST18, ST6GAL1, ST6GALNAC5, STARD10, STARD4, STARD7, STIP1, STK25, STK40, STMN1, STMN2, STMN4, STOML2, STRA6, STRBP, STRN4, STT3A, STT3B, STX1A, STX3, STXBP1, STXBP5, SUGP2, SUPT5H, SURF4, SV2A, SVBP, SYMPK, SYN1, SYNCRIP, SYNDIG1L, SYNE2, SYNE4, SYNJ2, SYP, SYT11, SYT7, TACC2, TAF9, TAFA5, TAGLN2, TAOK1, TARS1, TBC1D16, TBC1D17, TBCA, TBCB, TCAF1, TCEAL4, TCEAL7, TCN2, TDG, TECR, TENM2, TENM3, TENT5A, TERF1, TES, TESC, TFF3, TFG, TGFB2, TGOLN2, TIMM13, TIMM17A, TIMM17B, TIMM22, TIMP1, TKT, TLCD3B, TLE3, TLE5, TLK1, TM4SF4, TM7SF2, TMBIM6, TMCC3, TMED3, TMED6, TMED8, TMEM115, TMEM132A, TMEM132B, TMEM147, TMEM163, TMEM176A, TMEM178B, TMEM179B, TMEM185A, TMEM190, TMEM196, TMEM200A, TMEM245, TMEM256, TMEM259, TMEM33, TMEM37, TMEM41A, TMEM41B, TMEM59, TMEM59L, TMEM63B, TMEM9, TMEM97, TMEM98, TMOD1, TMOD2, TMPRSS6, TMSB10, TMSB15A, TMSB4X, TMTC4, TNFRSF21, TNPO1, TNRC6B, TOMM22, TOMM7, TOP1, TOR2A, TOX, TOX3, TP53I11, TP53I13, TP53INP1, TP53INP2, TPGS1, TPGS2, TPI1, TPM1, TPM4, TPP1, TRAF4, TRAK1, TRAPPC1, TRAPPC3, TRIB3, TRIM24, TRIM27, TRIM28, TRIM33, TRIM44, TRIR, TRNP1, TRPC4AP, TSC22D1, TSEN34, TSHZ1, TSPAN14, TSPAN2, TSPAN5, TSPAN7, TSPYL4, TSTD1, TTC17, TTC3, TTYH3, TUBA1A, TUBA1B, TUBA1C, TUBA4A, TUBB, TUBB2A, TUBB2B, TUBB4B, TUNAR, TXN, TXNIP, TXNL4A, UBA1, UBA52, UBE2D1, UBE2D3, UBE2I, UBE2J1, UBE2K, UBE2M, UBE2Q1, UBE2QL1, UBE2R2, UBE2S, UBE2Z, UBE3A, UBE3C, UBN1, UBQLN1, UBR4, UBXN7, UCHL1, UCN3, UFM1, UGT2B7, UNC119, UNC13B, UQCC2, UQCC5, UQCR10, UQCR11, UQCRC1, UQCRFS1, UQCRH, UROS, USF2, USP14, USP22, USP47, UTRN, VAC14, VAMP2, VAMP8, VARS1, VASP, VAT1, VCP, VEGFA, VIL1, VKORC1, VLDLR, VMP1, VPS25, VPS35, VSTM2A, VTN, VWA5A, VWA5B2, WARS1, WASF3, WASHC4, WBP2, WDR1, WDR13, WDR6, WDR82, WFDC2, WFS1, WIPI1, WLS, WSB1, XBP1, XPOT, XRCC6, YARS1, YBX1, YIF1A, YIPF2, YIPF3, YIPF5, YKT6, YLPM1, YME1L1, YTHDF2, YTHDF3, YWHAG, YWHAH, YWHAZ, ZBED11, ZBTB10, ZBTB20, ZDHHC14, ZDHHC16, ZDHHC9, ZFHX3, ZFP36L2, ZKSCAN1, ZMYM2, ZNF195, ZNF207, ZNF24, ZNF286A, ZNF292, ZNF316, ZNF358, ZNF580, ZNF593, ZNF608, ZNF618, ZNF664, ZNF703, ZNHIT1, ZNRF1, ZRANB1, ZSWIM8
